Paper: PMC10102517
Source: Rummagene, which extracts columns of genes from supplementary tables. Genes are given as human symbols even where the study used another organism, and not in the table's order.

Column: fcimb-13-1146381.nxml--PRR
Caption: TLR7, and TLR9 have been described to contribute to the detection of gammaherpesviruses ( **Table 1**)  Activated innate immunity pathways after EBV and MHV68 infectionTLR2TLR3TLR7TLR7 and TLR9TLR9RIG-IInflammasomeIFI16AIM2cGAS/STINGSTING
Genes (8): RIGI, TLR7, STING1, IFI16, TLR2, AIM2, TLR3, TLR9
